Paper: PMC5597608 (part 6 of 6)
Source: Rummagene, which extracts columns of genes from supplementary tables. Genes are given as human symbols even where the study used another organism, and not in the table's order.

Column: 41598_2017_10675_MOESM4_ESM.xlsx-Table_S10A-Unnamed_6
Caption: genes, motor disease (162 genes), and brain malignancy (1,188 genes) (Fig. 10, Supplement B: **S10A,B**)  Supplement B Part 2
Genes (212): A2M ABAT ABCA4 ABCB1 ABCG2 ADAM22 ADAMTS4 ADGRL2 ADRA1D ADRA2C AGT ALDH2 ANGPTL4 ANK3 ANP32A AP3B2 APOE APOL1 AR ARNT2 ATF3 ATP6V1G2 ATP8A1 B4GALNT1 BCL2 BCL2L11 BHLHE40 BMP6 BRCA1 BSN C11orf96 C1R CA13 CACNB4 CALCRL CASP2 CCL2 CD83 CDK2 CDKN2B CH25H CHAT CHRNA5 CHRNA7 CKB CLEC3B CLU CNKSR3 COCH COL25A1 COMMD3-BMI1 CTSV CXCL16 CXCL8 CYYR1 DAPK1 DECR1 DNAH8 E2F1 EGF EGR1 EGR2 EGR3 EGR4 EIF4EBP1 ENC1 ENO2 ENO3 EPHX1 ERRFI1 ETS2 EZH2 F3 FABP4 FAM184A FBXO9 FLRT2 FLT1 FLT4 FOS FOXQ1 FZD8 FZD9 GAL GAP43 GLI1 GNAO1 GNG7 GPR162 GRIN2A GRM2 HAS3 HBG2 HES6 HIVEP3 HMCN1 HMOX1 HNRNPAB HOMER1 HPSE HRH1 HSPA1L HTRA3 ICAM1 ID2 IFITM3 IFNAR2 IGFBP3 IGFBP5 IL6 IL6R INSR IRAK4 KCNA1 KCNC4 KCNK2 KCNQ5 KLF10 KLF4 KRTAP4-9 LEP LRAT LRP4 LRP8 MAOA MCM6 MELTF MEOX2 MME MMP1 MS4A4A MSH2 MT3 MYH11 NAMPT NFATC2 NFIB NFIL3 NOS2 NPTX2 NQO1 NR4A1 NR4A2 NRGN NRP2 NTRK3 OLR1 PCNA PCOLCE2 PDK4 PIK3IP1 PITPNC1 PLAT PLCL1 PLG PMP22 POLD4 POLE POLE2 PPARG PREX1 PTGS2 PTTG1 PXMP2 RAC2 RADIL RAG1 RELB RGS16 RGS2 RIMS2 RNF144A RRM2 S100A9 SCG2 SCN11A SELENBP1 SELENOP SERPINE2 SLC1A4 SLC7A2 SLCO2A1 SLIT2 SNCA SOD2 SPAG1 SPINT1 SPNS2 ST8SIA1 TEX15 TFAP2A TFPI2 TGFB1 TGM2 THRB TIMP3 TMTC1 TNC TNFRSF1B TP73 TRIB1 TUBA4A TUBA8 TUBB1 TUBB4A TYMS TYRO3 USP37 VCAM1 VLDLR VTN XIAP

Column: 41598_2017_10675_MOESM4_ESM.xlsx-Table_S13-Unnamed_8
Caption: genes, motor disease (162 genes), and brain malignancy (1,188 genes) (Fig. 10, Supplement B: **S10A,B**)  Supplement B Part 2
Genes (658): ABCA1 ABCC4 ABCE1 ABCF2 ABHD4 ABTB1 ACTA1 ACTA2 ACTG2 ADAMTS6 ADCY6 ADM2 ADSS1 AGMAT AGRN AHNAK2 AIM2 ALDH1A1 ALDH1A3 ALDH1L2 ALDH5A1 ALDOA ALDOC ALOX5 AMER1 AMIGO1 AMY1A AMY1B AMY1C ANKRD37 ANPEP ANXA1 APLN ARID5B ARL4C ARL4D ARRDC3 ASPNAT ATF7 ATOSB ATP7A AVPI1 AXL B3GALT4 B4GALT1 BAIAP2 BAIAP3 BCL2A1 BCL3 BCL6 BHLHE40 BMF BNIP3 BNIP3L BSN BTG1 BTG2 C1R C4B C5AR1 C5AR2 C9orf72 CALCOCO1 CALD1 CALHM2 CARD19 CARHSP1 CARNMT1 CAV1 CAVIN1 CBLB CBR3 CCDC134 CCDC191 CCDC74A CCDC78 CCDC86 CCL2 CCNG2 CCNJ CCR7 CCRL2 CD101 CD109 CD19 CD300A CD38 CD55 CD70 CD72 CD86 CDHR1 CDKN1A CHAC1 CHAC2 CHCHD4 CHRFAM7A CHRNA5 CHST13 CHST7 CIMAP1B CLIP2 CLIP3 CLMN CLSTN3 COL1A1 COL1A2 COL27A1 COL3A1 COL4A1 COL4A2 COL5A1 COL5A2 COL6A2 COL7A1 COLEC12 CORO6 CPNE3 CPNE7 CPT1C CR1 CRADD CREBRF CREM CSF1R CSRNP1 CTPS1 CTSB CTSV CXCR4 CYCS CYP27A1 CYP2U1 CYTH4 CYTIP DDB2 DDIAS DDIT4 DDX21 DDX31 DENND2B DENND4C DENND6B DHRS3 DNAH17 DNAJB2 DNAJC1 DNAJC5B DNASE1 DOCK4 DOLK DPEP2 DPH2 DPYSL3 DPYSL4 DRC10 DRP2 DTD2 DUSP10 DUSP4 DYSF EEF1A2 EEF1E1 EEF2KMT EEPD1 EFEMP2 EHD2 EME2 EMP1 ENO2 EPAS1 EPB41L1 EPHB3 EPOP ERCC6 EREG ERMN ERRFI1 FABP3 FAM114A1 FAM13A FAM162A FAM168A FAM169A FAM229A FAM47E-STBD1 FAM81A FAP FARSB FBN1 FBXL13 FBXO24 FBXO32 FCAR FCGR2A FCGR2B FCRLB FERMT1 FGR FJX1 FLNB FLNC FLRT2 FLT1 FN1 FOXO4 FPR1 FTH1 FTL GAB2 GABARAPL1 GALM GAPDH GARRE1 GATA2 GBE1 GBP2 GCH1 GCSH GDPD3 GFPT2 GIPC3 GJB6 GLUL GNA15 GNG11 GNL3L GPAT4 GPC2 GPD1L GPI GPNMB GPR176 GPR183 GPR3 GPR35 GPR65 GPRC5C GPRIN3 GPX3 GREM1 GSN GTF2IRD1 GUCY1A2 GYS1 GZMB H3C10 H3C3 H4C5 HBP1 HCST HDAC11 HFE HK2 HLA-DMA HLA-DMB HLA-DPB1 HLA-DRA HLA-DRB5 HMOX1 HOXA6 HSD17B14 HSD3B7 HSPG2 HSPH1 HTRA3 ICAM1 ICOSLG IER3 IFI30 IFNLR1 IFRD2 IGFBP3 IGFBP4 IGFBP6 IKZF4 IL10RA IL7R IMPG2 INSIG2 IPO4 IQCN IQSEC1 IRAK2 ISG20 JMJD4 JUN KANK2 KBTBD8 KCNE1 KCNE3 KCNS1 KDM3A KDM4B KIAA0513 KIF21B KIFC3 KLF15 KLF2 KLHDC7B KLHDC8B KLHL3 KSR1 L1CAM LAMB2 LAT LCA5 LFNG LGALS3 LILRB3 LIMD1 LMTK3 LOXL2 LRP1 LRRC25 LTBP1 LYSET LYSMD1 MAFB MAFF MAGED2 MAK16 MAML2 MAML3 MAP1A MARCO MBLAC2 MC1R MEFV METRN METRNL MGARP MICU3 MIF MINDY2 MMP1 MMP19 MNMIP1 MOCOS MT1E MT1F MT1G MT1X MT2A MTHFD1L MTMR4 MXD1 MXI1 MXRA7 MYADM MYLIP MYOM1 NACAD NAMPT NAV1 NCOR2 NDRG1 NDUFAF4 NECTIN4 NEDD9 NEGR1 NEU4 NFATC4 NFIL3 NFKBID NHSL3 NINJ1 NIP7 NLGN2 NLN NOD2 NOL3 NOTCH3 NOXRED1 NPR2 NR4A1 NR4A2 NSUN7 NT5E NUDT8 NUPR1 NYNRIN OASL OLFML3 OLR1 ORAI3 ORC1 OSGIN1 OSM OTUD6B P4HA1 P4HA2 PALM PAM PANX2 PAQR5 PBXIP1 PCDH18 PDE4A PDE4B PDE4D PDGFD PDGFRB PDK1 PENK PER1 PFKFB3 PFKFB4 PHACTR1 PHLDA1 PHLDA3 PIK3R5 PILRA PKIB PKIG PKP3 PLAUR PLEKHA2 PLEKHA4 PLEKHH2 PLEKHO2 PLIN2 PLOD1 PLXDC2 PLXNA3 PLXNB2 PLXNB3 PNO1 PNRC1 PODXL POFUT4 POLD4 POLR1G POLR3B PORCN PPFIA4 PPP1R13L PPP1R14C PPP1R3B PPP1R3G PRDM1 PRKAB2 PRKAR1B PRRT1 PSAT1 PSEN2 PTGER3 PTGS1 PTGS2 PTPN14 PTPRN PTPRO PUM3 PUS7 PXN RAB13 RAB17 RAB27B RAB3IL1 RAI14 RARG RASA4 RASA4B RASGEF1A RASGRP4 RASL10B RBMS2 RELL1 REPS2 RFK RGS1 RGS16 RGS2 RHBDF2 RHEX RHOB RIN2 RIN3 RIOX2 RLIG1 RNASE1 RNASE4 ROS1 RPP40 RPS6KL1 RRAS RRP12 RRP9 RTN2 RUNX3 S1PR1 SAMD10 SAT1 SCFD2 SCLY SDC2 SEMA3F SEMA4B SEMA6B SERINC2 SERPINE1 SGK1 SGPP2 SH2D3C SH3BGRL2 SH3PXD2B SH3TC1 SHANK3 SHF SHOX2 SIGLEC7 SIK2 SIPA1L1 SLA SLA2 SLC12A6 SLC16A3 SLC23A2 SLC25A32 SLC26A11 SLC27A1 SLC27A4 SLC2A1 SLC2A14 SLC2A3 SLC2A5 SLC37A2 SLC39A14 SLC44A2 SLC46A1 SLC4A11 SLC4A7 SLC6A12 SLC6A13 SLC6A8 SLC6A9 SLC9A9 SLCO4A1 SLFN5 SMARCA1 SMIM14 SMIM24 SMIM3 SMOX SNAI1 SNTA1 SNX15 SOCS3 SORL1 SPACA6 SPAG4 SPP1 SSC5D ST18 ST3GAL5 ST6GALNAC2 STARD10 STAT4 STEAP3 SULF2 SYT11 SYTL2 SYTL3 TBC1D3F TBX19 TCAF1 TCEA3 TCTN2 TEAD4 TERT TESK2 TFPI2 TG TGFBI TGM2 THBS1 THEMIS2 TIGAR TINAGL1 TINCR TK1 TLE6 TLR5 TLR7 TMBIM1 TMEM158 TMEM255A TMEM267 TMEM45A TMEM71 TMEM8B TMEM91 TNFRSF11A TNFRSF1B TNFSF14 TNFSF9 TNIP1 TNNT1 TNS1 TNXB TOX2 TP73 TRAF1 TRANK1 TREM1 TSC22D3 TSHZ2 TSLP TSPYL2 TTLL11 TTLL7 TUBA3C TUBB2A TUBB2B TUBE1 TUBGCP2 TXNIP TXNRD3 TYROBP ULBP2 UPP1 URB2 UTP15 UTP20 VANGL2 VCAN VEGFA VGF VIM VSIG10L VWA5A VWA7 WBP1 WDR36 WDR45B WDR54 WNK4 WWC1 YEATS2 YPEL3 ZBTB25 ZC3H12B ZC3H6 ZFP36 ZFP36L1 ZMYND10 ZNF160 ZNF239 ZNF385A ZNF395 ZNF467 ZNF567 ZNF587B ZNF664 ZNF671 ZNF699 ZNRF3 ZSWIM9

Column: 41598_2017_10675_MOESM4_ESM.xlsx-Table_S13-Unnamed_16
Caption: genes, motor disease (162 genes), and brain malignancy (1,188 genes) (Fig. 10, Supplement B: **S10A,B**)  Supplement B Part 2
Genes (967): A2M ABCA1 ABCA10 ABCB6 ABCC4 ABCC6 ABCE1 ABCF2 ABHD4 ABHD6 ABTB1 ACAD11 ACTA1 ACTA2 ACTG2 ADAM32 ADAM8 ADAMTSL4 ADAP2 ADCY6 ADGRL3 ADM ADORA1 ADRB2 ADSS1 AGAP9 AGMAT AHI1 AHNAK2 AHRR AIM2 AIMP2 AKAP12 AKAP7 ALDH18A1 ALDH1A1 ALDH1A3 ALDH1B1 ALDH5A1 ALDOA ALDOC ALKBH6 ALOX5 AMER1 AMIGO1 AMY2B ANGPT1 ANGPTL6 ANK3 ANKRD22 ANKRD37 ANKRD55 ANKZF1 ANXA8 ANXA8L1 AP1S3 APLN APOBEC3G APOC1 APOL2 APOL4 ARAP1 ARG2 ARHGAP31 ARHGAP44 ARID5B ARL4C ARL4D ARMC9 ARRDC3 ARRDC4 ARTN ARVCF ASPNAT ATAD3A ATF3 ATG9B ATP1A3 AURKC AVPI1 AXL B3GALT4 B4GALT5 BAIAP3 BBC3 BCAR3 BCL2 BCL2L11 BCL3 BCL6 BDNF BEGAIN BGLAP BHLHE40 BIRC3 BMF BMP6 BNIP3 BNIP3L BNIPL BOP1 BTG1 BTG2 C1R C1orf54 C3orf18 C5AR1 C5AR2 C9orf72 CA9 CALCOCO1 CALD1 CALHM2 CALHM6 CAMSAP2 CAPN12 CAPN5 CAPRIN2 CARD19 CARHSP1 CARNMT1 CASZ1 CAV1 CAVIN1 CBLB CBR3 CCDC170 CCDC191 CCDC74A CCDC78 CCDC86 CCL2 CCL22 CCN1 CCN2 CCND1 CCNG2 CCNJ CCR2 CCR7 CCRL2 CD101 CD109 CD180 CD19 CD276 CD300A CD300LB CD52 CD6 CD69 CD70 CD72 CD83 CD86 CDCP1 CDHR1 CDKN1A CDKN1C CDRT4 CELSR1 CENPS-CORT CFAP251 CHAC2 CHAF1B CHCHD4 CHI3L1 CHN2 CHST10 CHST13 CHST7 CIMAP1B CIMAP1C CISH CLDND1 CLDND2 CLEC12A CLSTN3 CLUH CMSS1 COL1A1 COL1A2 COL27A1 COL3A1 COL4A1 COL4A2 COL5A1 COL5A2 COL6A1 COL6A2 COL7A1 COLEC12 CORO6 COXFA4L3 CPNE3 CPT1A CPT1C CREM CSPG4 CSRNP1 CTPS1 CTSV CX3CR1 CXCR2 CYBB CYCS CYP27A1 CYTH4 CYTIP DAB2IP DACH1 DACT3 DAPK2 DAZL DCAF4 DDB2 DDIAS DDIT4 DDN DDX10 DDX21 DDX31 DEFB1 DEGS2 DENND2B DENND6B DEPTOR DERL3 DHRS3 DIPK1C DKK3 DNAH17 DNAJB2 DNAJC28 DNAJC6 DOK2 DPEP2 DPH2 DPYSL4 DRC10 DRP2 DTX4 DUSP4 DUSP5 E2F7 EBF3 ECE2 EDEM3 EDN1 EEF1A2 EEF1E1 EEF2KMT EEPD1 EFEMP2 EGR2 EGR3 EGR4 EHD2 EID1 EIF4E ELL2 ELOVL3 EML6 ENDOD1 ENO2 ENO3 ENPP2 EPAS1 EPB41L1 EPHB3 EREG ERMN ERRFI1 ETS2 ETV4 F13A1 FABP3 FABP5 FADS3 FAM110B FAM111B FAM114A1 FAM13A FAM162A FAM169A FAM20C FAM229A FAM81A FAP FARSB FAS FBN2 FBXL13 FBXO24 FBXO32 FCGR1A FCGR2B FDXR FERMT1 FERMT2 FGF10 FGF11 FHL1 FJX1 FKBP10 FKBP4 FLNC FLT1 FN1 FPR1 FRMD3 FSCN1 FTH1 FTL FUT7 FXN GABARAPL1 GADD45A GALM GALNT7 GAPDH GARRE1 GAS6 GATA2 GBE1 GBP2 GCSH GDPD3 GEM GFOD1 GFPT2 GGT5 GIPC3 GIPR GJA1 GJB2 GLI1 GNA15 GNAL GNG11 GNRH1 GOLGA8A GPAT4 GPATCH4 GPC1 GPC2 GPD1L GPI GPM6B GPNMB GPR183 GPR35 GPRC5C GPX3 GRAMD1B GREM1 GRIP1 GSN GTF2H2C GYS1 GZMB H3C1 H3C10 H3C3 H4C15 HAS3 HAVCR2 HBEGF HCK HDAC11 HEATR3 HEG1 HFE HGF HHLA2 HIVEP1 HLX HMOX1 HRH2 HS3ST1 HS3ST3B1 HSD17B14 HSPA1L HSPA8 HSPG2 HSPH1 HTRA3 ICAM1 ICAM5 ICOSLG ID3 IDH3A IER3 IER5 IER5L IFFO2 IFNAR2 IFNGR2 IFNLR1 IFT57 IGFBP3 IGFBP4 IGFBP6 IGFLR1 IGLON5 IL10RA IL17D IL18BP IL21R IL2RB IL40 IL7R INAFM1 INF2 INHBE INKA2 IPO4 IQCN IRF6 IRF7 IRS1 ISOC2 ITGA2B ITGA3 ITGB5 ITPRIPL2 JADE3 JAM2 JAML JUN JUND KANK1 KCNA3 KCNC3 KCND2 KCNE1 KCNE5 KCNS1 KDM3A KIAA0040 KIAA0513 KIAA1549 KIF26B KIF7 KIZ KLF15 KLF2 KLHL3 KLK1 KREMEN2 KRT18 KRT8 KRT80 KSR1 LAMB2 LBH LCA5 LCAT LFNG LILRA2 LILRA6 LIMD1 LIMS2 LIPE LMBR1L LMNTD2 LMTK3 LONRF3 LOXL2 LPAR3 LRRC25 LRRC8C LTBP1 LTV1 LYAR LYSET LZTS2 MAFB MAFF MAK16 MALT1 MAML2 MAMLD1 MAOA MAP1B MAP3K14 MAP3K15 MARCKSL1 MARVELD2 MAST4 MBLAC2 MCAM MCF2L2 MCTP1 MDM2 METRN METRNL MGARP MGAT1 MGLL MICA MIF MMP1 MMP19 MMP24OS MNDA MNMIP1 MOB3C MPO MPZL3 MRPS6 MS4A3 MSRB3 MT2A MTRR MTSS1 MUC19 MVD MXD1 MXI1 MYB MYBBP1A MYC MYCBP2 MYL9 MYO1G MYO7A MYOM1 N4BP3 NAA15 NAB2 NACAD NANOS3 NAV1 NCOR2 NDRG1 NDUFAF4 NECTIN4 NEGR1 NEU3 NEU4 NFATC4 NFIL3 NFKB2 NFKBID NFKBIZ NHEJ1 NHSL3 NINJ1 NIP7 NLN NLRP1 NMNAT3 NOC3L NOCT NOL3 NOL4L NOL6 NOP16 NOXA1 NPAS1 NPHP3 NQO2 NR4A1 NR4A2 NR4A3 NRROS NRTN NSUN7 NT5E NTN1 NTN4 NTRK1 NTSR1 NUDCD1 NUPR1 NXPH4 OAF ODAD2 OGFOD1 OLFML2A OLFML3 OLR1 OR2B6 OSGIN1 OSM OTUD1 P2RY2 P4HA1 P4HA2 PAK1IP1 PALM2AKAP2 PAM PANX2 PAPLN PAQR4 PCDH18 PCOLCE PCP2 PDE4A PDE4D PDE7B PDE8A PDGFD PDGFRL PDK1 PDK3 PDK4 PDLIM4 PDSS1 PFAS PFKFB3 PFKFB4 PFKP PHACTR3 PHLDA1 PHLDA3 PHLDB1 PIDD1 PIK3R5 PIK3R6 PIM3 PINX1 PITPNM2 PKD2 PKIB PKLR PKP3 PLA2G4C PLA2G6 PLAT PLAUR PLD6 PLEKHA2 PLEKHG2 PLEKHH2 PLEKHN1 PLEKHO2 PLIN2 PLIN5 PLOD1 PLP2 PLPP1 PLPPR3 PLS3 PLXDC2 PLXNA3 PLXNB2 PLXNB3 PNO1 PNRC1 PODXL POFUT4 POLD4 POLR1B POLR1G POLR3B POLR3E POTEI PPARGC1B PPFIA4 PPP1R27 PPP1R3B PPP1R3C PPP1R3G PRDM1 PRKAR1B PROCA1 PRR16 PRR19 PRR5L PRRT1 PRRT4 PRTN3 PSEN2 PTGER3 PTGFR PTGIR PTGIS PTGS1 PTMS PTPN14 PTPN3 PTPRH PTPRN PTPRS PUM3 PUS7 PXDN PYCR3 QPRT RAB11FIP4 RAB13 RAB17 RAB27B RAB3C RAB3IL1 RAB3IP RAI14 RAMP1 RAPGEF4 RARG RASA4 RASA4B RASGEF1A RASGRP2 RASSF7 RBMS2 REEP2 RELB REN REPIN1 REPS2 RET RETREG1 RFLNB RGS1 RGS13 RGS16 RGS18 RGS2 RGS4 RHBDL3 RHEX RIN3 RIOX2 RNASE4 RNF122 RNF175 RNF19B RORB RPGR RPGRIP1 RPL10L RPP40 RPS6KL1 RRAS RRP12 RRP15 RRP9 RRS1 RTN2 RUVBL1 RXYLT1 RYR1 S1PR1 S1PR3 SALL4 SAMD10 SAT1 SCFD2 SCLY SCML2 SDC2 SDC4 SELENOW SEMA3B SEMA3C SEMA3D SEMA6B SEMA6C SERF1A SERINC2 SERPINB10 SERPINB9 SERPINE1 SFRP1 SGCG SGK1 SGPP2 SH2D2A SH2D3C SH3BGRL2 SH3PXD2B SH3TC1 SHANK1 SHISA4 SHOX2 SIGLEC10 SIK1 SIPA1L1 SKIL SLA SLA2 SLC12A8 SLC16A3 SLC16A9 SLC1A3 SLC22A15 SLC26A11 SLC26A6 SLC27A4 SLC2A1 SLC2A3 SLC2A8 SLC35A4 SLC37A2 SLC39A14 SLC40A1 SLC43A2 SLC4A11 SLC6A12 SLC6A8 SLC9A5 SLC9A7 SLCO4A1 SLFN5 SMARCA1 SMIM24 SMIM3 SMOX SNAI1 SNAI3 SNAP25 SNTA1 SOCS1 SOCS3 SORL1 SPACA6 SPAG4 SPATS2L SPIB SPINK2 SPINT2 SPN SPP1 SPSB1 SRM SRPRB SSC5D ST18 ST3GAL5 ST6GALNAC2 STAR STARD9 STAT4 STEAP1 STEAP3 STIMATE STON1-GTF2A1L STOX1 SULF2 SYN1 SYTL3 TBC1D13 TBC1D3F TBC1D9 TBX19 TBX6 TCEA3 TCIRG1 TERT TEX14 TFB2M TFPI2 TG TGFB1I1 TGFBI TGFBR3 TGM2 THBS1 THBS4 TIGAR TINAGL1 TLE6 TMEM150A TMEM158 TMEM177 TMEM192 TMEM200B TMEM255A TMEM273 TMEM38B TMEM45A TMEM52B TMEM71 TMEM8B TMEM91 TMOD2 TMPRSS13 TMSB10 TNFRSF11A TNFRSF1B TNFSF9 TNIP1 TNS1 TNS2 TNXB TOGARAM2 TOX2 TP53INP2 TP73 TPH1 TPM2 TPM4 TRAF1 TREM1 TREM2 TREX2 TRIB2 TRIM14 TRIM71 TRIP10 TRMT6 TRPM2 TSC22D3 TSLP TSPOAP1 TSPYL2 TTC39A TTC8 TTLL11 TUBA3C TUBA3D TUBB2A TUBB2B TUBB4A TUFT1 TWIST1 UBE2F UGT3A2 ULBP1 UPP1 URB2 UST UTP14A UTP20 VASH2 VDR VEGFA VGF VIT VMP1 VSIG10L VWA1 VWA7 WBP1 WDR36 WDR54 WDR77 WNK4 WNT10B WSB1 WT1 WWC1 XCL1 XPO5 YEATS2 YPEL1 YPEL3 YPEL4 ZBTB25 ZC3H12A ZC3H12B ZC3H3 ZC3H6 ZER1 ZFP36L1 ZFP36L2 ZMIZ1 ZNF160 ZNF239 ZNF280B ZNF395 ZNF582 ZNF585A ZNF664

Column: 41598_2017_10675_MOESM4_ESM.xlsx-Table_S13-Unnamed_24
Caption: genes, motor disease (162 genes), and brain malignancy (1,188 genes) (Fig. 10, Supplement B: **S10A,B**)  Supplement B Part 2
Genes (494): ABCA1 ABCC4 ABCE1 ABHD4 ACSS2 ACTA1 ACTA2 ACTG2 ADM ADORA2A ADSS1 AGMAT AHNAK2 AIM2 ALDH1A3 ALDH5A1 ALDOC ALOX5 AMER1 AMIGO1 AMY1B AMY1C ANKRD37 ANPEP ANXA8 ANXA8L1 APLN APP ARID5B ARL4C ARL4D ARRDC3 ASIP ASPNAT ATAD3A ATAD3B ATOSB ATP6V1G2 AVPI1 AXL B3GALT4 B3GNT5 BCL2A1 BCL3 BDNF BMF BNIP3 BNIP3L BTBD8 BTG1 BTG2 C1R C5AR1 C5AR2 C9orf72 CALD1 CAPN12 CAPN5 CAPS2 CARD19 CAV1 CAVIN1 CAVIN3 CBLB CBR3 CCDC191 CCDC78 CCNG2 CCNJ CCR7 CCRL2 CD109 CD180 CD19 CD300A CD70 CD72 CD86 CDHR1 CDKN1A CFAP251 CHAC2 CHCHD4 CHRFAM7A CIMAP1B CLIP3 CLMN CLSTN3 COL1A1 COL1A2 COL3A1 COL5A2 COL6A1 COL6A2 COL7A1 COL9A3 CORO6 CPNE3 CPNE7 CPT1C CR1 CREBRF CREM CSF1R CTF1 CTPS1 CTSK CYP2U1 CYTIP DDB2 DDIAS DDIT4 DDX21 DHRS3 DNAAF19 DNAH17 DNAJC28 DNASE1 DOLK DPEP2 DPH2 DPYSL3 DPYSL4 DRC10 DTD2 E2F7 ECE2 EEF1A2 EEF2KMT EEPD1 EFEMP1 EFEMP2 EGR2 EME2 EMP1 ENO2 ENPP2 EPAS1 EPB41L1 EPHB3 EREG ERMN ERRFI1 ETV4 FABP3 FAM114A1 FAM13A FAM153A FAM162A FAM229A FAM81A FAP FBXL13 FBXO32 FCGR2A FCGR2B FCRLB FERMT1 FGF11 FGR FJX1 FKBP1B FLT1 FN1 FPR1 FTH1 GABARAPL1 GALM GALNT10 GAS6 GATA2 GBE1 GBP2 GFPT2 GGT5 GIPC3 GJB2 GLI1 GNA15 GNG11 GNL3L GPD1L GPNMB GPR183 GPR3 GPRC5C GPX3 GREM1 GSN GZMB H3C10 H3C3 HBP1 HCST HFE HLA-DMA HLA-DMB HLA-DPB1 HLA-DRA HMOX1 HSD17B14 HSPA8 HTRA3 ICAM1 IER3 IFNLR1 IFRD2 IGFBP4 IL10RA IL21R IL7R IMPG2 IPO4 IQCN ITGA2 ITGB5 JAML JMJD4 KANK2 KCNE1 KCNE3 KCNQ4 KCNS1 KDM3A KIAA0513 KLF2 KRT80 KSR1 LAMB2 LAT LCA5 LIMD1 LMTK3 LOXL2 LRP1 LRRC25 LTBP1 MAFF MAK16 MAML2 MANEAL MAOA MAP1A MARCO MAST4 METRN METRNL MFGE8 MGARP MINDY2 MMP1 MMP15 MMP19 MNMIP1 MOB3C MT2A MXD1 MXI1 MYBBP1A MYOM1 NACAD NAV1 NCOR2 NDRG1 NDUFAF4 NEGR1 NFATC4 NFIL3 NHEJ1 NINJ1 NIP7 NLN NOL3 NOL6 NOTCH3 NPIPA7 NR4A1 NR4A2 NSUN7 NT5E NUPR1 OASL OLFML3 OLR1 OSM P2RX5 P4HA1 P4HA2 PANX2 PAPSS2 PBXIP1 PCDH18 PCOLCE PDE4A PDE4B PDGFD PDGFRB PDK1 PFAS PFKFB4 PHLDA1 PHLDA3 PIK3R5 PIK3R6 PIM1 PKIB PKP3 PLAUR PLD6 PLEKHA2 PLEKHH2 PLIN2 PLXDC2 PLXNB2 PLXNB3 PNO1 PNRC1 PODXL POLD4 POLR1G PPBP PPFIA4 PPP1R3B PPP1R3C PPP1R3G PRDM1 PRKAR1B PRR16 PRRT1 PRRT4 PSEN2 PTGER3 PTGIS PTGS1 PTGS2 PTPN14 PTPRO PUS7 PYCR3 RAB13 RAB27B RAB3IL1 RAI14 RAPGEF4 RARG RASA4 RASGEF1A RASL10B RBFA RBMS2 RDM1 RELL1 REPS2 RGMB RGS1 RGS16 RGS2 RHBDL3 RHEX RIN3 RNASE1 RNASE4 ROS1 RPGRIP1 RPP40 RPS6KL1 RRAS RRP12 RRP9 RTN2 SAT1 SCFD2 SCLY SEMA3B SEMA4B SEMA6B SERF1A SERINC2 SERPINB2 SERPINE1 SFRP1 SGK1 SGPP2 SH2D3C SH3PXD2B SH3TC1 SHB SHISA4 SHOX2 SIGLEC10 SIPA1L1 SLA SLC1A3 SLC26A11 SLC27A4 SLC2A1 SLC2A3 SLC37A2 SLC39A14 SLC44A2 SLC4A11 SLC6A12 SLC6A8 SLFN5 SMARCA1 SMIM14 SMIM24 SMIM3 SMOX SNAI1 SNAP25 SNTA1 SNX15 SOCS1 SOCS3 SPACA6 SPAG4 SPINT2 SPP1 ST18 ST3GAL5 STAT4 STEAP3 SULF2 SYT11 SYTL3 TCAF1 TCEA3 TEAD4 TERT TFPI2 TGFBI TGM2 THAP9 THBS1 TINAGL1 TLE6 TLR5 TLR7 TLR8 TMEM158 TMEM229B TMEM255A TMEM45A TMEM52B TMEM71 TMEM8B TMEM91 TNFRSF11A TNFRSF1B TNFSF9 TNNT1 TNS1 TNXB TOGARAM2 TOX2 TRAF1 TRANK1 TREM1 TREM2 TSC22D3 TSLP TTLL11 TTLL7 TUBA3C TUBB2A TUBB2B TUBB4A TUFT1 TXNIP TXNRD3 UPP1 UTP15 UTP20 VCAN VGF VSIG10L VWA7 WBP1 WDR4 WDR54 WT1 WWC1 YPEL3 ZBTB25 ZC3H12B ZC3H6 ZCWPW2 ZFP36L1 ZNF160 ZNF239 ZNF395 ZNF467 ZNRF3

Column: 41598_2017_10675_MOESM4_ESM.xlsx-Table_S14-Unnamed_1; 41598_2017_10675_MOESM4_ESM.xlsx-Table_S14-Unnamed_2
Caption: genes, motor disease (162 genes), and brain malignancy (1,188 genes) (Fig. 10, Supplement B: **S10A,B**)  Supplement B Part 2
Genes (120): ACADVL ACTN1 ADAMTS1 AKR1B1 ANAPC5 APEX1 AQR ARF5 ARMCX6 ATP6V0B BAX BRAT1 CACNB3 CALD1 CAPN2 CAPRIN2 CCDC157 CD46 CDC42SE1 CFH CLK1 COG4 COL12A1 COL6A2 COPS5 COXFA4L2 CSNK1D DCUN1D4 DDX39A DDX39B DDX5 DMPK ECI2 EEF1A1 EIF4A2 EXOC7 FADS3 FKBP10 FLNA FMO3 FN1 FSTL1 FUBP1 HMGN1 HNRNPH1 HSD17B4 IDI1 INTS11 ISOC2 L3MBTL2 LOXL3 LPCAT4 LUC7L3 MAGED2 MAP1LC3A MAP3K7 MAP4 MAX MRPS22 MYL6 NDUFA10 NDUFS2 NDUFS7 NEK7 NIT2 NME4 NOC2L NONO PFDN5 PHPT1 PKM PKMYT1 PPAN PSME2 PTPRM RABGEF1 RASSF4 RBM25 RBM3 RBM39 RNF220 RPL10 RPL10A RPL12 RPL22L1 RPL3 RPL7A RPLP0 RPLP1 RPS2 RPS21 RPS24 RPS27A RPS9 RSRC2 RTN3 S100A13 SEC11A SLC25A3 SLC25A39 SLC4A7 SMTN SNRNP70 SRRM1 SRSF11 SRSF2 SRSF5 SRSF6 SRSF7 TIA1 TIMM8B TINAGL1 TMEM259 TNFRSF14 TPM1 TSPAN17 TSPAN4 UBE2I WNK1 YBX3
